Gene lists read by software from the paper's tables and supplementary files (Rummagene). Names were converted to human gene symbols, whatever the organism studied; row order is not kept.

Genes (793): A1BG A1CF AADAC AADAT AASS ABAT ABCA6 ABCB11 ABCB4 ABCC2 ABCC3 ABCC6 ABCC9 ABCD3 ABHD15 ABHD6 ABLIM3 ACAA2 ACAD11 ACADL ACADM ACADS ACADSB ACAT1 ACAT2 ACBD4 ACKR2 ACO1 ACOT1 ACOT12 ACOT13 ACOT2 ACOT4 ACOT6 ACOX1 ACOX2 ACSL1 ACSL5 ACSM3 ACSM5 ACSS3 ADAMTS13 ADAMTSL2 ADGRA3 ADGRG6 ADH1A ADH1B ADH4 ADH6 ADHFE1 ADI1 ADK ADRA1A AFM AFMID AFP AGMO AGPAT2 AGT AGTR1 AGXT AHSG AIG1 AK4 AKR1C1 AKR1C2 AKR1C4 AKR1D1 AKR7A3 ALAD ALAS1 ALB ALDH1A1 ALDH1B1 ALDH1L1 ALDH2 ALDH3A2 ALDH4A1 ALDH5A1 ALDH7A1 AMACR AMBP AMDHD1 AMT ANG ANGPTL3 ANGPTL4 ANGPTL6 ANGPTL8 APCS APMAP APOA1 APOA2 APOA5 APOC1 APOC2 APOC3 APOC4 APOF APOH APOL1 APOL6 APOM AQP11 AQP9 AR ARG1 ARID3C ARMC6 ARSL ART4 ASB13 ASCL1 ASGR1 ASGR2 ASL ASPDH ASPG ATF5 ATOH7 ATP11C AZGP1 BAAT BCHE BCKDHB BCL2L10 BCL3 BCO2 BDH1 BPHL BTD C1R C1RL C1S C1orf226 C1orf53 C2 C3 C3orf85 C4A C4BPA C4BPB C5 C6 C8A C8B C8G C9 CA5A CACFD1 CAT CBS CCDC152 CCDC198 CCL16 CCNP CD14 CD302 CD4 CDA CDO1 CEBPA CERS2 CES1 CES2 CES3 CFB CFH CFHR1 CFHR2 CFHR3 CFHR4 CFHR5 CFI CHAD CHDH CHI3L1 CHRD CHRNA4 CIAO2A CIDEB CISD2 CISH CLDN1 CLEC1B CLEC4G CLU CLYBL CMBL COBLL1 COL18A1 COL26A1 COLEC10 COLEC11 CP CPB2 CPEB3 CPN1 CPN2 CPS1 CPT2 CRHBP CRLS1 CRP CRYL1 CRYZ CTPS1 CTXND1 CXCL2 CYB5A CYP1A1 CYP1A2 CYP26A1 CYP27A1 CYP2A13 CYP2A6 CYP2A7 CYP2B6 CYP2C18 CYP2C19 CYP2C8 CYP2C9 CYP2D6 CYP2E1 CYP2J2 CYP39A1 CYP3A4 CYP3A43 CYP3A5 CYP3A7 CYP3A7-CYP3A51P CYP4A22 CYP4F11 CYP4F12 CYP4F2 CYP4V2 CYP51A1 CYP7A1 CYP8B1 DCPS DCXR DDT DDTL DECR1 DECR2 DERA DHCR24 DHCR7 DHODH DHRS1 DHRS3 DHRS4L2 DHTKD1 DMRTA1 DNAJC12 DNAJC22 DNAJC25 DNMT3L DPYD DUSP10 DYNLT5 EBP EBPL ECHDC2 ECHDC3 ECHS1 ECI2 EFNA1 EFNA2 ELFN1 ELOVL2 ELOVL6 ENTPD5 ENTPD8 EPB41L4B EPHX1 EPHX2 EPO ERLIN1 ERRFI1 ESPN ETFA ETFB ETFDH ETNPPL EVA1A F10 F11 F12 F13B F2 F7 F9 FAH FAHD2A FAM149A FAM20A FAM47E-STBD1 FAM9B FANCC FBP1 FBXO17 FCN2 FDPS FETUB FGA FGB FGF21 FGFR4 FGG FGGY FGL1 FH FMO3 FMO5 FN1 FNDC4 FOXA2 FRRS1 FST FTCD FTL FUOM FURIN FYB2 FZD5 GADD45G GALK1 GALT GAMT GAS2 GBP1 GBP7 GC GCDH GCH1 GCHFR GCKR GCLC GCLM GDA GDF2 GGCX GGH GGT1 GHR GJB1 GK GLDC GLS2 GLT1D1 GLTPD2 GLUD1 GLYATL1 GLYATL3 GLYCTK GMNC GNPNAT1 GOLT1A GPAM GPHN GPLD1 GPRC5C GPT GPX2 GRAMD4 GRB14 GREM2 GRHPR GRTP1 GSDMB GSTA1 GSTM1 GSTO1 GSTZ1 GYS2 H4C11 H6PD HAAO HABP2 HAMP HAO1 HCN3 HEPN1 HGFAC HHEX HLF HMGCL HMGCR HMGCS1 HMGCS2 HNF4A HNMT HOGA1 HP HPD HPN HPR HPS5 HPX HRG HS3ST3B1 HSD11B1 HSD17B11 HSD17B13 HSD17B3 HSD17B4 HSD17B6 HSD17B7 HSD3B7 HYAL1 HYOU1 IDH1 IDNK IGFALS IGFBP1 IGFLR1 IGSF9 IL17RB IL1RAP IL27 IL32 IL6R INHBC INHBE INSIG1 IQGAP2 IRF7 ISOC2 ITIH1 ITIH2 ITIH3 ITIH4 ITPR2 KCNN2 KDM8 KLC4 KLF15 KLKB1 KNG1 KYNU LACTB2 LBP LCAT LDHD LEAP2 LECT2 LEPR LIME1 LIPC LMNTD2 LOC128125822 LPA LPIN2 LRG1 LRP5 LRRC28 LRRC3 LSR LY6E MAGIX MAMDC4 MAN1A1 MAOB MARCO MASP1 MASP2 MAT1A MBL2 MBNL3 MCCC2 MCRIP2 MET MFSD2A MGAT4B MGMT MGST1 MGST2 MIA2 MLXIPL MMAA MMAB MMACHC MMUT MOCOS MPDZ MPST MSMO1 MSRA MSRB1 MST1 MT1A MT1B MT1E MT1F MT1G MT1H MT1M MT1X MT2A MTARC1 MTARC2 MTHFD1 MTHFS MVK MYO1B NADK2 NAPRT NEU4 NIPSNAP1 NIT2 NLRP11 NNMT NPBWR1 NPW NR0B2 NR1H4 NR1I3 NR2F6 NSUN6 NUDT6 NUDT7 OAF OCEL1 OGDHL OIT3 ONECUT2 OR2V1 OR4K17 ORM1 ORM2 ORMDL3 OSGIN1 OXER1 P2RX3 P4HB PALM3 PANK1 PAQR9 PC PCBD1 PCCB PCK1 PCSK9 PCTP PCYT2 PDE11A PDF PDIA5 PEBP1 PECR PEMT PEX11G PGCKA1 PGLYRP2 PGRMC1 PHAF1 PHYH PI4K2B PIK3AP1 PKD1L3 PKLR PLA2G12B PLG PLGLB1 PLGLB2 PLIN2 PLIN5 PNPLA3 PNPO POLD4 PON1 PON3 POR PPARGC1A PPP1R3B PPP1R3G PPP2R1B PRAMEF10 PRAMEF33 PROC PROSER2 PROX1 PROZ PRSS53 PSAT1 PTGR1 PTMS PTP4A1 PXDC1 PXMP2 PYGL PZP QPRT RAB17 RAB26 RAB43 RAPH1 RARRES2 RBKS RBP4 RBP5 RCAN1 RCL1 RDH16 RDH5 REEP6 RFPL4A RHOD RNASE4 RND1 RNF128 RORC RPRD1B RTKN RTL4 RTN4R RTP3 RUNDC3B SAA1 SAA2 SAA2-SAA4 SAA4 SALL1 SAT2 SC5D SCD SCLY SCP2 SDC1 SDC2 SDC4 SDF2L1 SDS SDSL SEC14L2 SEC14L3 SEC14L4 SEC16B SELENOO SEMA4G SEPHS2 SEPSECS SERINC2 SERPINA1 SERPINA10 SERPINA11 SERPINA4 SERPINA5 SERPINA6 SERPINA7 SERPINC1 SERPIND1 SERPINF2 SERPING1 SFXN1 SGK2 SHBG SHFL SHH SHMT1 SHMT2 SHROOM1 SIGMAR1 SLC10A1 SLC10A5 SLC13A5 SLC16A13 SLC16A2 SLC17A2 SLC17A9 SLC22A1 SLC22A10 SLC22A25 SLC22A7 SLC22A9 SLC25A1 SLC25A10 SLC25A13 SLC25A15 SLC25A20 SLC25A25 SLC25A42 SLC25A47 SLC26A1 SLC27A2 SLC27A5 SLC2A2 SLC2A4RG SLC2A9 SLC30A1 SLC30A10 SLC31A1 SLC35C1 SLC35D1 SLC37A4 SLC38A4 SLC39A14 SLC41A2 SLC43A3 SLC45A2 SLC46A3 SLC47A1 SLC5A6 SLC66A2 SLC67A1 SLC6A1 SLC7A2 SLC9B2 SLCO1B1 SLCO1B3 SLCO2B1 SLITRK3 SMIM14 SMLR1 SMOC1 SNTB1 SNX10 SOD1 SORD SOWAHB SPINK14 SPP2 SPRN SPRYD4 SRD5A1 ST20-MTHFS ST3GAL6 STARD10 STBD1 STEAP3 STIMATE-MUSTN1 SUCLG2 SUGCT SULT1A1 SULT1E1 SULT2A1 SYT7 TACO1 TAT TBX15 TCAIM TDO2 TFPI TFR2 THNSL1 THPO THRSP TIGD2 TIPE1 TKFC TLCD4 TMBIM6 TMEM176A TMEM176B TMEM220 TMEM37 TMEM53 TMEM82 TMEM86B TMEM97 TMPRSS6 TMPRSS9 TMT1A TMT1B TNFSF11 TP53INP1 TPMT TRIB3 TRIM10 TRPV1 TSKU TSLP TST TTC36 TTC38 TTC39C TTPA TTPAL UGDH UGP2 UGT1A4 UGT1A8 UGT2B10 UGT2B4 UPB1 UROC1 VKORC1 VTN VWCE WDR72 XYLB ZGPAT
Column: media-12.xlsx-Liver-Liver-specific
Caption: and one gene that was transiently upregulated with age (Supp. Fig. 9B, left panel, **Supp. Table 11**)

Genes (1989): ABAT ABCA2 ABCB9 ABCD2 ABHD8 ABTB2 ACAN ACBD7 ACOT6 ACOT7 ACSL6 ACVR1C ADAM22 ADAM23 ADAMTS14 ADAMTS16 ADAMTS20 ADAP1 ADARB2 ADCY5 ADCYAP1 ADCYAP1R1 ADD2 ADGB ADGRA1 ADGRB1 ADGRB2 ADGRD2 ADGRL3 ADORA1 ADORA2A ADORA2B ADORA3 ADRA1A ADRA1D ADRB3 AFF2 AGAP2 AGBL4 AGPAT4 AGTPBP1 AHCYL1 AHSA1 AIF1L AJAP1 AJM1 AK5 AKAIN1 AKAP6 AKT3 ALDOC ALG1L2 ALK AMER2 AMER3 AMZ1 ANK2 ANKFN1 ANKIB1 ANKRD18A ANKRD20A1 ANKRD24 ANKRD33B ANKRD34A ANKRD34B ANKRD34C ANKRD36 ANKRD36C ANKRD40 ANKRD6 ANKRD63 ANLN ANO4 AP3B2 APBA1 APBA2 APBB1 APBB2 APC APC2 APLN APLP1 ARAP2 ARFGEF3 ARGFX ARHGAP21 ARHGAP22 ARHGAP23 ARHGAP44 ARHGDIG ARHGEF33 ARHGEF4 ARK2C ARMH4 ARNT2 ARPP19 ARPP21 ARRDC4 ARSF ARX ASCL1 ASIC1 ASPA ASPDH ASPHD2 ASRGL1 ASTN1 ASTN2 ATAD3C ATF7-NPFF ATG4C ATL1 ATOH7 ATP10A ATP10B ATP13A2 ATP1A2 ATP1A3 ATP2B2 ATP5MGL ATP6V0E2 ATP6V1G2 ATP8A1 ATP9A ATRNL1 AUTS2 AVP B3GALT1 B3GALT2 B3GAT1 B3GAT2 B3GNT4 B4GALNT1 B4GALNT4 B4GAT1 BAG3 BARHL1 BARHL2 BCAN BCAS1 BCL11A BCR BDNF BEAN1 BEGAIN BEND4 BEST1 BEX1 BEX5 BHLHA9 BHLHE22 BHLHE23 BICD1 BLACAT1 BLID BMP7 BMP8B BMPR1B BOK BRINP1 BRINP2 BRINP3 BSCL2 BSN BSX BTBD17 BTBD3 C10orf105 C10orf90 C11orf87 C12orf76 C14orf132 C1QL1 C1QL2 C1QL3 C1QTNF4 C1QTNF9B C1orf198 C1orf216 C20orf204 C21orf91 C2CD4C C2CD4D C2orf66 C2orf80 C3orf49 C3orf70 C4orf50 C6orf118 C7orf57 C8orf34 CA10 CA8 CABLES1 CABP1 CABP7 CACNA1A CACNA1B CACNA1D CACNA1E CACNA1G CACNA1I CACNA2D3 CACNB3 CACNG2 CACNG8 CACYBP CADM3 CADM4 CADPS CADPS2 CALB2 CALCR CALHM1 CALM3 CAMK2A CAMK2B CAMK2N1 CAMKK1 CAMKK2 CAMKV CAPN3 CAPRIN2 CARMIL2 CASKIN1 CASP8AP2 CATSPER2 CBARP CBFA2T3 CBLN2 CBLN3 CBLN4 CBX6 CCDC175 CCDC184 CCDC85A CCDC85C CCDC88A CCKAR CCNI2 CCNJL CCNP CCP110 CCSAP CD22 CD8B2 CDC14B CDH12 CDH18 CDH19 CDH22 CDH23 CDH7 CDH8 CDH9 CDK18 CDK19 CDK5 CDK5R1 CDKL2 CDR2L CDYL2 CECR2 CELF3 CELF4 CELF5 CELSR2 CEND1 CENPVL2 CERCAM CFAP157 CFAP47 CFAP52 CFAP54 CFAP65 CFAP97D2 CFC1 CGREF1 CHADL CHD7 CHI3L1 CHL1 CHN1 CHODL CHORDC1 CHRM3 CHRM5 CHRNA4 CHRNB2 CHST1 CHST10 CHST2 CHST6 CIT CKB CKMT1B CLASP2 CLCN4 CLDN11 CLDN20 CLDN6 CLDN9 CLEC19A CLEC2L CLEC3A CLIP2 CLIP3 CLMN CLU CLVS1 CLVS2 CMPK2 CMTM4 CNDP1 CNGA3 CNIH2 CNMD CNNM1 CNP CNPY1 CNR1 CNRIP1 CNTF CNTFR CNTN1 CNTN2 CNTN3 CNTN5 CNTN6 CNTNAP1 CNTNAP3C CNTNAP4 CNTNAP5 COBL COL10A1 COL19A1 COL24A1 COL25A1 COL26A1 COL4A5 COL9A2 COL9A3 COLGALT2 CORO2B CORT CPAMD8 CPE CPEB1 CPHXL2 CPLX1 CPLX2 CPNE2 CPNE5 CPNE6 CPNE7 CPNE9 CPT1C CRACD CRACDL CRB2 CREB5 CREG2 CRH CRHR2 CRMP1 CRTAC1 CRTAM CRYAB CRYBA1 CRYBA2 CRYBB2 CRYGS CRYM CSAG1 CSMD1 CSMD2 CSMD3 CSRNP3 CST3 CT45A5 CTNNA2 CTNNA3 CTNND2 CTTNBP2 CTXN1 CTXN2 CTXND1 CX3CR1 CXXC4 CYFIP2 CYP26B1 CYP46A1 CYP7B1 DAAM2 DAB1 DACH2 DACT2 DAGLA DBNDD1 DBNDD2 DBX2 DCAF12L2 DCDC1 DCLK1 DCLK2 DCLK3 DCX DDAH1 DEAF1 DGKB DGKG DGKH DGKZ DIP2B DIPK1C DIRAS1 DISP2 DKK4 DLG2 DLGAP1 DLGAP2 DLGAP3 DLX1 DLX2 DLX6 DMBX1 DMRTC1 DMRTC1B DMTN DNAH10 DNAH3 DNAH5 DNAH6 DNAH7 DNAJA1 DNAJA4 DNAJB1 DNAJB2 DNER DNM1 DNM3 DOC2A DOC2B DOCK10 DOCK3 DOCK4 DOCK5 DOCK9 DOK6 DPF1 DPF3 DPP10 DPP6 DPYSL2 DPYSL4 DPYSL5 DRAXIN DRC11 DRD3 DRD5 DRP2 DSEL DTX1 DTX4 DUX4 DYNC1I1 DYNC1LI2 EBF3 ECE2 EDIL3 EFHD1 EFNB3 EFR3B EGR3 EGR4 EHD3 ELAPOR2 ELAVL3 ELAVL4 ELFN1 ELMO1 ELP4 EMID1 EML5 EN1 EN2 ENC1 ENKUR ENO4 ENOX1 ENPP2 ENPP6 ENTPD2 ENTPD3 EPHA10 EPHA5 EPHB1 EPHB6 EPHX4 EPOP ERAS ERBB4 ERBIN ERC2 ESPNL ESRRG ESS2 ESYT3 ETDC ETNPPL ETV1 ETV3L EVI2A EXPH5 F2RL2 FADS6 FAIM2 FAM131B FAM131C FAM133A FAM135B FAM13C FAM163A FAM163B FAM167A FAM169A FAM171A1 FAM171A2 FAM171B FAM180B FAM181B FAM184A FAM184B FAM219A FAM222A FAM234B FAM240A FAM241B FAM246A FAM78B FAM81A FAM86B1 FANCB FAT2 FAT3 FBXL15 FBXL16 FBXL18 FBXO41 FBXO44 FBXW7 FCHO1 FERD3L FEV FEZ1 FEZF1 FEZF2 FGF1 FGF13 FGF14 FGF17 FGF20 FGF22 FGF3 FGFR2 FGFR3 FIBCD1 FIMP1 FKBP1B FKBP4 FLRT1 FLT3 FMN1 FMN2 FMNL2 FN3K FNDC10 FNDC7 FNTB FOXB1 FOXB2 FOXD1 FOXD4L3 FOXD4L4 FOXD4L5 FOXD4L6 FOXG1 FOXJ1 FOXN2 FRAS1 FREM3 FRMD4B FRMPD2 FRMPD3 FRRS1L FRYL FSTL4 FUT8 FXYD7 FZD9 GAB1 GAB2 GABBR2 GABRA2 GABRA5 GABRA6 GABRB1 GABRB2 GABRB3 GABRD GABRE GABRG1 GABRG2 GABRG3 GABRQ GAGE10 GAL3ST1 GAL3ST3 GALNT13 GALNT15 GALNT16 GALNT17 GALNT9 GALNTL6 GALR1 GAP43 GAS7 GBX2 GCSAML GDA GDAP1 GDF11 GDI1 GFAP GFOD1 GHRH GHSR GIT1 GJA9 GJB1 GJC2 GLB1L3 GLCE GLDN GLIS3 GLP1R GLRA1 GLRA2 GLRA3 GLRB GMFB GNA12 GNAL GNAO1 GNAZ GNG3 GNG4 GNG7 GNG8 GNRH2 GOLGA7B GP1BB GPC5 GPM6B GPR101 GPR12 GPR139 GPR143 GPR149 GPR150 GPR151 GPR158 GPR19 GPR21 GPR22 GPR26 GPR27 GPR3 GPR37L1 GPR45 GPR52 GPR55 GPR6 GPR62 GPR75 GPR88 GPRC5B GPRIN1 GPRIN3 GPSM2 GRIA2 GRIA3 GRID1 GRID2IP GRIFIN GRIK2 GRIK3 GRIK4 GRIK5 GRIN1 GRIN2A GRIN2B GRIN2C GRIN2D GRIN3A GRIN3B GRK4 GRM1 GRM2 GRM3 GRM4 GRM5 GRM7 GRP GSG1L2 GSTM1 GSX1 GSX2 GUCY1A2 H1-1 H2AC12 H2AC13 H2AC17 H2AC21 H2AC4 H2AC6 H2AC7 H2AC8 H2BC13 H2BC17 H2BC26 H2BC3 H2BW2 H3C11 H3C12 H3C13 H3C14 H3C15 H3C3 H3C4 H3C7 H4C1 H4C12 H4C13 H4C14 H4C16 H4C2 H4C3 H4C4 H4C5 H4C6 H4C8 HABP4 HAP1 HAPLN2 HAPLN4 HAPSTR2 HCN2 HCRT HCRTR1 HCRTR2 HDAC11 HEATR4 HEPN1 HES4 HES6 HHIP HHIPL1 HIGD1B HIGD1C HIP1 HIP1R HIPK2 HMBOX1 HMGCLL1 HMSD HMX3 HOMER1 HOXB5 HOXB8 HOXC5 HOXD1 HPCA HPCAL1 HPCAL4 HPSE2 HRH3 HRK HRNR HS3ST1 HS3ST2 HS3ST4 HS3ST5 HS6ST2 HS6ST3 HSD11B1L HSF4 HSP90AA1 HSPA2 HSPA6 HSPE1 HSPH1 HTR1A HTR1E HTR2A HTR3B HTR5A HTR6 HYDIN IBSP ICAM5 ICOSLG IDS IFNA13 IFNA2 IGDCC3 IGDCC4 IGIP IGLON5 IGSF21 IGSF8 IGSF9B IL12RB2 IL17RB IL1RAPL1 IL5 ILDR2 INPP5F INSM1 INSYN1 INSYN2A INSYN2B IPO13 IQCJ IQCJ-SCHIP1 IQSEC3 IRGM IRS4 IRX1 ITGB8 ITM2C ITPKA ITPKB JAKMIP1 JAKMIP2 JAKMIP3 JPH3 JPH4 KALRN KANK4 KANTR KBTBD11 KCNA1 KCNA2 KCNA6 KCNAB1 KCNAB2 KCNB2 KCNC1 KCNC2 KCNC3 KCNC4 KCND2 KCND3 KCNE5 KCNG1 KCNG2 KCNG3 KCNH1 KCNH4 KCNH8 KCNIP1 KCNIP2 KCNIP4 KCNJ3 KCNJ6 KCNK1 KCNK10 KCNK4 KCNK9 KCNMB4 KCNN1 KCNN2 KCNN3 KCNQ2 KCNQ3 KCNQ4 KCNS1 KCNS2 KCNT1 KCNV1 KCTD13 KCTD16 KCTD17 KCTD2 KHDC1 KHDRBS2 KIAA0408 KIAA0513 KIAA0930 KIAA1328 KIAA1755 KIAA1958 KIF21A KIF21B KIF25 KIF26B KIF3A KIF5C KIF6 KIFC2 KIRREL3 KISS1R KLC1 KLF16 KLHL1 KLHL2 KLHL3 KLHL32 KLHL4 KLK6 KLRC2 KLRC3 KNCN KNDC1 KRT222 L1CAM LACC1 LAMP5 LANCL1 LANCL3 LASP1NB LCNL1 LCTL LDLRAD4 LGI3 LGR5 LHCGR LHPP LHX5 LHX8 LHX9 LIMK1 LINC02210-CRHR1 LINGO1 LINGO3 LLGL1 LMO1 LMO3 LMTK1 LMTK3 LMX1B LOC102723996 LOC122319436 LOC128031836 LOC128071544 LOC128071545 LOC128071547 LOC128092246 LOC128092248 LOC128092249 LOC128092250 LOC128125817 LOC128125818 LOC728392 LPAR4 LRAT LRFN1 LRFN5 LRP1B LRP2 LRRC3B LRRC4 LRRC4B LRRC4C LRRC53 LRRC55 LRRC63 LRRC7 LRRC74B LRRC8D LRRN1 LRRTM3 LRTM2 LSAMP LUZP2 LY6H LY6L LYG2 LYNX1 LYPD6 LZTS3 MAB21L3 MACIR MAG MAGEC3 MAGED4 MAGED4B MAGEE1 MAGEE2 MAGI2 MAN2A1 MANEAL MAP1A MAP1S MAP3K10 MAP3K9 MAP4K4 MAP6D1 MAP7 MAP7D2 MAP9 MAPK10 MAPK11 MAPK4 MAPK8IP1 MAPT MARCKSL1 MAS1 MAST3 MATK MC3R MCF2L MCF2L2 MCHR1 MCTP1 MDGA1 MEGF10 MEGF11 MEIS3 MEPE METRN METTL25 MFAP3L MGA MGAT3 MGAT5B MICAL2 MICAL3 MICU3 MINAR1 MINDY4B MKRN3 MLLT11 MMD2 MMP16 MMP17 MMP24 MOB3B MOBP MOG MOSPD2 MPP2 MPP3 MRAP2 MRAS MRGPRE MRO MROH9 MRPL41 MSANTD1 MSH4 MSMP MT1F MTCL2 MTCL3 MTMR7 MTNR1A MTSS2 MUSK MVB12B MYH15 MYMK MYO16 MYO5A MYRIP MYT1 NACC2 NAGPA NALCN NALF1 NANOG NANOGP8 NAP1L2 NAP1L3 NAP1L5 NAV2 NAV3 NBPF20 NBPF4 NCAM1 NCAM2 NCAN NCDN NCS1 NDP NDRG1 NDRG2 NDRG4 NDST4 NDUFAF8 NECAB2 NEFL NEFM NELL1 NELL2 NETO2 NEUROD6 NEXMIF NFASC NFE2L3 NFIA NGB NGEF NGFR NGRN NHLH1 NICOL1 NINJ2 NIPA1 NIPAL3 NIPAL4 NKAIN2 NKAIN3 NKD1 NKX2-2 NKX2-8 NKX6-1 NKX6-2 NLGN1 NLGN3 NLGN4X NMB NMBR NMNAT2 NMNAT3 NMS NMUR2 NODAL NOG NOS1AP NOVA1 NOVA2 NPAP1 NPAS1 NPAS3 NPAS4 NPB NPBWR1 NPC1 NPIPA1 NPIPB12 NPM2 NPPC NPSR1 NPTXR NPY4R NRCAM NRDE2 NRG1 NRG3 NRG4 NRGN NRIP2 NRIP3 NRN1 NRSN2 NRXN1 NRXN2 NRXN3 NSG1 NSG2 NSMF NTM NTN1 NTN3 NTNG1 NTRK2 NTRK3 NUDT11 NWD2 NXPH2 NXPH3 NXPH4 NYAP1 NYAP2 OCM OGFRL1 OLFM2 OLIG1 OLIG2 OLR1 ONECUT2 OPHN1 OPN4 OPRD1 OPRK1 OR10AD1 OR10H1 OR10H5 OR10K1 OR14J1 OR14L1 OR1A1 OR1D2 OR1E2 OR1F1 OR1I1 OR1M1 OR2AK2 OR2AT4 OR2C3 OR2H2 OR2J2 OR2L2 OR2L3 OR2L5 OR2L8 OR2M3 OR2T12 OR4D9 OR52E4 OR52I1 OR5A1 OR5A2 OR5AS1 OR6J1 OR6V1 OR6Y1 OR7A5 OR9A2 OTP OTUD7A OTUD7B OVOL3 OXT P2RX2 P2RX7 P2RY12 PAAF1 PABPC1L2A PACC1 PACS2 PADI2 PAIP2B PALM PALS2 PANO1 PANX2 PAQR4 PAQR8 PARD6A PASK PATJ PAX3 PAX6 PBOV1 PCBP3 PCDH11Y PCDH17 PCDH19 PCDH20 PCDH7 PCDH8 PCDH9 PCDHA1 PCDHA10 PCDHA11 PCDHA12 PCDHA2 PCDHA3 PCDHA4 PCDHA5 PCDHA6 PCDHA7 PCDHA8 PCDHA9 PCDHAC2 PCDHGA1 PCDHGA11 PCDHGA12 PCDHGA5 PCDHGA6 PCDHGA7 PCDHGA8 PCDHGA9 PCDHGB1 PCDHGB2 PCDHGB3 PCDHGC3 PCDHGC4 PCDHGC5 PCP4 PCP4L1 PCSK1 PCSK2 PCYT1B PDE10A PDE1B PDE4B PDE7B PDXK PDXP PDYN PDZD2 PDZD4 PEA15 PEDS1-UBE2V1 PEG10 PEX5L PGAP1 PGBD5 PGM2L1 PHACTR1 PHLDB1 PHLPP1 PHYHIP PHYHIPL PIANP PIEZO2 PIK3C2B PIP4K2A PIRT PKD2L1 PKIB PKP4 PLAAT3 PLCB1 PLCB4 PLCL1 PLCXD2 PLCXD3 PLD4 PLEKHD1 PLEKHG3 PLEKHG5 PLEKHH1 PLK5 PLP1 PLPP4 PLPPR1 PLPPR4 PLPPR5 PLSCR5 PLXNA4 PMCH PMIS2 PNCK PNMA2 PNMA6A PNMA6F PNMA8A PNMA8B PNOC PNPLA5 PODXL2 POLR2A POMK PON2 POU3F2 POU3F4 POU4F2 POU5F2 POU6F2 PPFIA3 PPFIA4 PPIAL4G PPIAL4H PPM1H PPP1R14A PPP1R16B PPP1R9A PPP1R9B PPP2R2B PPP2R2C PPP3CA PRAG1 PRDM12 PRDM9 PRELID3A PREX1 PREX2 PRKAR1B PRKCA PRKCB PRKCE PRKCG PRKCZ PRLH PRLHR PRMT8 PROKR2 PROX1 PRPH PRR18 PRR5L PRR7 PRRG1 PRRG3 PRSS51 PRSS53 PRUNE2 PSAT1 PSD PSD2 PSD3 PSPN PTCHD1 PTGDR2 PTH2 PTK2B PTN PTPDC1 PTPN20 PTPN4 PTPN5 PTPRD PTPRN2 PTPRR PTPRT PTPRZ1 PTX4 PURG PWWP4 PXK PYDC2 QDPR QKI QRFPR RAB11FIP4 RAB26 RAB30 RAB33A RAB37 RAB39A RAB39B RAB3C RAB40AL RAB40B RAB6B RAB6C RADIL RADX RALYL RAMACL RANBP17 RANBP3L RAP1GDS1 RAPGEF4 RAPGEF6 RASD2 RASGEF1A RASGRP1 RASGRP3 RASL10A RASL10B RASSF2 RASSF9 RBFOX3 REEP1 REEP2 RELL1 RELL2 RELN REPS2 RESP18 REV3L RFFL RFPL1 RFTN2 RFX3 RGMA RGS11 RGS12 RGS14 RGS16 RGS17 RGS20 RGS6 RGS7 RGS7BP RGS9 RHBDD2 RHBDL1 RHEBL1 RIMBP2 RIMS1 RIMS3 RIMS4 RIPPLY2 RIT2 RNASE10 RNF103-CHMP3 RNF112 RNF144A RNF152 RNF175 RNF182 RNF208 RNF220 RNFT2 ROBO2 ROGDI RORB RPAP2 RPE65 RPH3A RPRML RPS6KL1 RSPO2 RSPO4 RTKN RTL1 RTL9 RTN1 RTN3 RTN4R RTN4RL1 RTP1 RTP5 RUFY4 RUNDC3A RUNDC3B RUNX1T1 RXFP1 RXFP3 RXFP4 RXRG RYR3 S1PR5 SALL1 SALL2 SALL3 SAMD13 SAMD14 SAPCD2 SBK1 SCAMP5 SCARA3 SCART1 SCD SCD5 SCGB1C1 SCGN SCN1A SCN1B SCN2A SCN2B SCN3A SCN3B SCN4B SCN8A SCN9A SCRG1 SCRN1 SCRT1 SCYGR1 SDC3 SDK2 SEC14L5 SECISBP2L SELENOW SEMA3B SEMA4D SEMA5A SEMA5B SEMA6A SEMA6B SEPTIN3 SEPTIN5 SEPTIN7 SEPTIN8 SERP2 SERPINE3 SERPINI1 SERTM1 SEZ6L SEZ6L2 SFMBT2 SFXN5 SGK3 SGSM1 SGTB SH3GL2 SHANK1 SHANK3 SHC3 SHC4 SHF SHISA3 SHISA4 SHISA7 SHISA9 SHISAL1 SHISAL2A SHOX SHOX2 SHROOM4 SHTN1 SIAH3 SIGLEC8 SIM1 SIPA1L2 SIPA1L3 SIRPA SKOR1 SKOR2 SLAIN1 SLC10A4 SLC12A5 SLC14A1 SLC16A8 SLC17A6 SLC18A2 SLC18A3 SLC1A4 SLC22A15 SLC22A23 SLC24A2 SLC24A3 SLC25A22 SLC25A23 SLC25A48 SLC26A5 SLC2A6 SLC32A1 SLC35D3 SLC35F1 SLC35F3 SLC35F4 SLC36A1 SLC38A8 SLC44A1 SLC47A2 SLC48A1 SLC4A10 SLC5A11 SLC5A7 SLC6A1 SLC6A11 SLC6A15 SLC6A2 SLC6A3 SLC6A4 SLC6A5 SLC6A9 SLC7A11 SLC7A5 SLC8A2 SLC9A5 SLC9A7 SLC9C2 SLCO1A2 SLCO3A1 SLITRK1 SLITRK2 SLITRK3 SLITRK4 SLITRK5 SMARCD3 SMCO2 SMIM10L2B SMIM10L3 SMIM17 SMIM18 SMIM29 SMIM39 SMIM43 SMOC1 SMOX SNCG SNN SNPH SNTA1 SNTG1 SNX22 SNX30 SORCS1 SORCS2 SORCS3 SORL1 SORT1 SOX1 SOX11 SOX14 SOX2 SOX3 SOX8 SOX9 SP9 SPDYE17 SPECC1 SPINK14 SPINK9 SPMIP1 SPOCD1 SPOCK1 SPOCK2 SPOCK3 SPRED3 SPRN SPRY3 SPTBN2 SRARP SRCIN1 SRGAP2 SRGAP2B SRGAP2C SRGAP3 SRP68 SSTR1 SSTR2 SSTR3 SSTR4 SSX7 ST18 ST6GAL2 ST6GALNAC3 ST6GALNAC5 ST8SIA1 ST8SIA2 ST8SIA3 ST8SIA5 ST8SIA6 STAC2 STEAP1B STH STIP1 STK32A STMN1 STMN2 STMN3 STMN4 STON1-GTF2A1L STON2 STOX1 STPG2 STRIP2 STUM STX1B STXBP5L SULT4A1 SULT6B1 SUSD4 SV2A SV2C SYN1 SYN2 SYN3 SYNDIG1 SYNDIG1L SYNE1 SYNGR3 SYNJ1 SYNJ2 SYT11 SYT13 SYT15B SYT16 SYT17 SYT2 SYT3 SYT4 SYT6 SYT7 SYT9 SYTL5 TACR1 TACR3 TAF11L10 TAF11L5 TAFA1 TAFA5 TAGLN3 TARS3 TAS2R3 TAS2R30 TAS2R39 TAS2R4 TAS2R40 TBC1D12 TBC1D30 TBC1D31 TBCB TBPL2 TBR1 TCEAL2 TCEAL7 TCERG1L TCF4 TCF7L2 TCFL5 TCOF1 TCP11L2 TENM1 TENM3 TENM4 TET1 TFAP2D TFAP2E TGFA THRA THSD7B THY1 TIAM1 TIAM2 TIGD3 TLCD3B TLL2 TLR9 TLX3 TMC7 TMCC3 TMEFF1 TMEFF2 TMEM121B TMEM132B TMEM132D TMEM132E TMEM144 TMEM151A TMEM151B TMEM158 TMEM163 TMEM169 TMEM178A TMEM198 TMEM200C TMEM212 TMEM215 TMEM229A TMEM229B TMEM235 TMEM255A TMEM271 TMEM272 TMEM275 TMEM278 TMEM35A TMEM63C TMEM74 TMIE TMOD2 TMPRSS5 TMTC2 TNFSF12-TNFSF13 TNIK TNK2 TP53INP2 TPH1 TPH2 TPPP TPRN TRAK2 TRAPPC3L TREM2 TREML1 TRHDE TRHR TRIL TRIM2 TRIM41 TRIM46 TRIM59 TRIM62 TRIM9 TRPC3 TRPC5 TRPM2 TSPAN5 TSPAN7 TSPYL4 TTLL7 TTYH1 TTYH2 TUB TUBA1A TUBB2A TUBB3 TUBB4A TULP4 TUNAR TVP23A TYRO3 UBA3 UBASH3B UBR1 UCMA UCN UGT8 UMODL1 UNC13C UNC5A UNC5B UNC5C UNC5D UNC79 UNCX USP17L11 USP17L15 USP17L20 USP17L22 USP27X USP31 USP45 USP54 UTS2 UTS2R VAMP1 VAX1 VGF VHLL VSNL1 VSTM2A VSTM2B VSTM2L VSTM5 VWA3A VWA5B1 VWA5B2 VXN WASF1 WASF3 WDFY3 WDPCP WIPF3 WNK1 WNT1 WNT10B WNT6 WNT7A WSCD1 WSCD2 XKR4 XKR6 YPEL1 YPEL4 YWHAG YWHAH ZBTB18 ZBTB20 ZBTB37 ZBTB8B ZCCHC18 ZCCHC24 ZCRB1 ZDHHC11B ZDHHC14 ZDHHC20 ZDHHC22 ZEB2 ZFHX2 ZFHX3 ZFHX4 ZFPM2 ZFYVE28 ZIC1 ZIC3 ZIC4 ZIC5 ZIM2 ZNF157 ZNF302 ZNF365 ZNF382 ZNF385A ZNF385C ZNF423 ZNF442 ZNF460 ZNF469 ZNF483 ZNF521 ZNF534 ZNF536 ZNF648 ZNF652 ZNF66 ZNF705A ZNF708 ZNF730 ZNF804A ZNF804B ZNF831 ZP2 ZPLD1 ZSCAN1 ZSCAN10 ZSWIM9
Column: media-12.xlsx-Brain_cortex-Brain-specific
Caption: and one gene that was transiently upregulated with age (Supp. Fig. 9B, left panel, **Supp. Table 11**)

Genes (279): ABRA ACO2 ACTC1 ADAMTS7 ADAMTSL2 ADCY5 ADGRD1 ADRB1 AKAP6 ANKRD1 ANKRD9 APOBEC2 AQP7 ASAH1 ASB10 ASB15 ASPG ASPN ATP1A3 ATP5MC3 B3GALNT1 B3GALT2 BCO2 BGN BMP10 BSG BZW2 C14orf180 C17orf107 C1QTNF1 CACNA1C CAMK2D CASQ2 CCDC141 CDH13 CDH19 CDH2 CDK18 CHCHD10 CHRM2 CIB2 CLGN CLIC5 COLQ COMP CORIN COX5A COX5B COXFA4 CPNE5 CRIP2 CRIP3 CRLF1 CRYAB CRYM CSDC2 CSRP3 CTAG2 CYGB CYP2J2 DAND5 DCUN1D2 DDO DECR1 DES DHRS9 DIRAS1 DKK3 DOK7 DPYSL4 ECH1 EGLN3 EIF1AY EIF1B ENAM ENG EXOC6B F8 FAM180A FBLN2 FGF12 FGF18 FHOD3 FILIP1 FITM2 FLNC FOXC2 FPGT-TNNI3K FRMD3 FRY GADD45G GALNT16 GALNT17 GATA4 GCOM1 GJA3 GJA5 GLP1R GP1BB GPR17 GPR22 GPR3 GRIN2C GRIP2 GSN HACD1 HADHB HAND1 HEY2 HRH2 HTRA3 INSYN1 IRX4 IRX6 ITGB1BP2 JPH2 KBTBD12 KCNIP2 KCNJ8 KLHL31 KLHL38 KLHL7 KRABD3 LDHB LDHD LMAN1L LMO7 LMOD3 LOC102723475 LOC128706666 LPL LRRC10 LRRC39 LRRC49 LSMEM2 LYNX1 MASP1 MCRIP2 MDH1 MEOX1 MFN2 MPC1 MPP3 MRAS MRPL23 MT1HL1 MTUS2 MYBPC3 MYBPHL MYH6 MYL3 MYL4 MYL7 MYO18B MYOZ2 MYPN MYZAP MZT2A NALF2 NAV2 NCAM1 NDRG4 NDUFA3 NDUFA8 NDUFAB1 NDUFS1 NEBL NEK7 NES NGF NHERF2 NIBAN1 NKX2-5 NMNAT2 NPPA NPPB NRTN NTN1 NUDT8 OGDH OTOGL OXCT1 P2RX3 PAM PCOLCE2 PDCD1 PDE3A PDHA1 PI16 PKP2 PLA2G5 PLAC9 PLCXD3 POPDC1 POPDC2 POPDC3 PPFIA4 PPM1K PPP1R12B PPP1R13L PPP1R14C PPP1R1C PPP1R3G PRKAA2 PRKAG2 PROB1 PTGDS PXDNL RAB33A RAB9B RABGAP1L RBM20 RBPMS2 RCAN2 RETREG1 RILP RILPL1 RNF103-CHMP3 RNF207 RYR2 S100A1 SBK3 SCARA5 SCN2B SCN5A SDHA SGCD SGSM1 SH3RF2 SHISA3 SLC12A7 SLC16A7 SLC25A30 SLC27A6 SLC2A4 SLC41A1 SLC8A1 SMAD6 SMIM1 SORBS2 SOX18 SSTR5 SSUH2 ST8SIA2 STAT4 SYNDIG1 TACC2 TANGO2 TBX20 TBX5 TCF15 TCF24 TECRL THBS4 TLL2 TMEM143 TMEM178B TMEM71 TMEM88 TMT1B TNFRSF4 TNNI3 TNNI3K TNNT2 TPM1 TRAK1 TRDN TSPAN18 TSPAN9 TTN TUBA8 UQCR11 UQCRHL UQCRQ USP28 VSTM2L WNK2 XIRP2 ZFP57
Column: media-12.xlsx-Heart_leftventricle-Heart-specific
Caption: and one gene that was transiently upregulated with age (Supp. Fig. 9B, left panel, **Supp. Table 11**)

Paper: PMC9949049
